Paper: PMC5176324 (part 1 of 2)
Source: Rummagene, which extracts columns of genes from supplementary tables. Genes are given as human symbols even where the study used another organism, and not in the table's order.

Column: ppat.1006102.s006.xlsx-Tab_1-gene
Caption: STAT1-deficient fibroblasts ectopically expressing MYD88. RNA-seq revealed 107 genes that were upregulated over 2-fold (**S2 Table**)  Related to Fig 3.Tab 1 Differential gene expression between STAT1-deficient fibroblasts transduced with lentivirus expressing Fluc or MYD88. Tab 2 Upstream regulators identified by Ingenuity Pathway Analysis for MYD88-regulated genes.(XLSX)  Click here for additional data file
Genes (1591): IFNLR1 SPRED2 SERPINE2 STRA6 MGARP KLF2 SACK1G DENND5B KCNE4 ITGA7 MMP1 PPP3CC RGS4 DIO2 S1PR3 TVP23B GSTK1 NME3 TMEM8B SHROOM3 C1D PLEC TRIM16 PEX11G SPATA13 GMPR LYNX1 ADAMTS16 CCHCR1 ARHGEF6 SLC16A9 HSD17B8 BCCIP PYROXD2 RAB11FIP1 MAP3K14 RNF24 LRRC32 XKR9 NR2F2 NDUFA5 IRAK2 NOP58 FAM131C SAR1B MFAP4 PPP2R2B CRABP2 TBPL1 AP1AR SLC22A3 GOLGA8O LSM6 WTAP NABP1 RIN1 NFKBIA EFEMP1 AIMP1 ZFHX4 CORO2A OTUD4 LRSAM1 PHF19 RPL22L1 GAMT RCL1 CYP2E1 RBM48 ZNF385A AHNAK2 ETNK2 NTF3 TMEM45A TRAF3 UBE2D1 SNX10 INSYN2B CDKN1A UACA ACTG2 THBS1 CDC42EP3 TCN2 LIF S100A10 NXNL2 MATN2 ZNF644 MAGI1 IFITM1 PSME2 IRX5 MAGOHB TMSB10 RNASE4 FBXO17 TTLL1 STXBP2 TEKT2 ALG2 FCRLA OSBPL10 PTX3 EIF3E CDK17 BBS1 PLEKHG4 C1orf53 HMCN1 OBSL1 SELENOO PAOX NEURL1B SUSD1 TMEM51 PALLD SGPP2 ISG20 TIMM17A CETN3 HSPB1 SUSD3 ZBTB4 PLEKHB1 SRGAP1 PREX1 ESYT1 CDYL2 MAMDC4 NEGR1 MMP16 SYTL2 MAFF ABRACL VPS13A KLHL4 WT1 MYO1C LPIN3 SCNN1D NPAS1 PHLDB3 ALS2CL VXN JAG1 RMND5B SDK1 ABCA7 SLFN11 NIPAL3 ERMP1 MR1 RSL24D1 ASPM NHS CACNA1C HDGFL2 ERH NIP7 PSMA2 CBX3 TAFA5 BTG2 AFAP1L2 CACNA2D2 ABHD17C SH2D4A COQ8B FGFR3 TSC22D1 RPIA PTN HHIP KIFC2 WWC1 IFNAR1 LYAR PGPEP1 IRS2 TNFAIP6 ZNF185 PAPPA SLC27A1 LRRC45 PLEKHH3 RGS14 B4GALNT4 NKX3-1 RPL34 ADAMTSL5 FAT3 SERPINA1 BEND5 IFT122 GPR162 PNMA8A AKAP5 SNRPD1 TWIST1 PIK3CD ANXA8L1 ANXA11 ALDH3B1 MARS2 RTKN2 PHLDA3 CLSTN2 FHOD3 ZNF488 THY1 DNAJB11 RHOBTB3 JAG2 EPAS1 SH3RF3 WDR89 C21orf91 GDNF FAIM2 VCAN DCAKD CCL26 SLC2A3 FBLN7 NFKB1 AKNA PLEKHA7 C2CD3 USP12 SPTBN1 IKBKE FICD MMP9 POLR2H EPS8L2 AZIN1 ID1 ST6GALNAC6 CNBP CEP43 PCBP4 ZSCAN18 SERPING1 PSG4 SERPINB7 ALDOC ZFPM2 TRNP1 PLCL2 POMP CDV3 MMP14 ADAMTS1 C3orf52 MAGI3 NEXN ABLIM1 PRUNE2 GNAO1 PPA1 SLC20A1 ZC3H12A E2F2 SERPINA3 SLC2A4RG DRAM1 PCDH7 ACACB CCDC184 CDKN1B NRBP2 RPS6KA2 ITIH4 ANXA1 PLAGL1 ATN1 EFNA1 S1PR1 VGLL3 STEAP1 NEFL PRC1 TM4SF1 NAA38 CGNL1 GAL3ST4 HSPA1A MGLL PSRC1 MLLT6 INKA2 PDCD5 PSG5 CHST3 TGIF1 SNPH TGFBI TP53I3 ARL4A FBXL7 UBD GJA1 MMP3 SMAD6 ID3 LAMC2 PIF1 SLC3A2 ARL4C CHRDL1 PLD1 PPL ADAM19 JUNB TRIM47 SSH3 ADAMTSL1 CFB ALCAM ZFP36 SELENOT TRMT5 TRAF1 CDKN2C CARS2 EGR3 SCG5 SERPINB6 SYNE1 FRMD6 COL4A5 IER3 MFSD2A ADD3 SLC35G2 INSIG1 TIFA AFF3 PRSS12 IGFBP5 NFE2L3 FBF1 FAM13C HMGCS1 CCDC126 TUBGCP6 ZNF362 GSE1 GAR1 AURKC EML2 OSBPL7 ACCS DAPK1 DTX4 TMEM70 SSR3 ADORA2A SCN4B GAA HEMK2 SEMA6B SH3RF1 BMPER MDGA1 FCF1 PPP1R26 COXFA4L3 CEBPB GPSM1 TSLIG1 MYPN HOXD9 LONRF1 CASP3 MTCL2 TSLIG3C ESM1 RFX2 ERBIN CD109 MEIS2 SACS FLNC INAVA MTSS2 HES6 DCLK2 JAM2 RBMS1 CES3 SUMO1 UQCRB FCGRT COL3A1 NAMPT MEX3B EBF4 GYS1 JUP IER3IP1 SRPRB UBE2B ZNF524 PTPRK GSN NECAB3 CADM4 RHOB TFPI2 RSL1D1 TOX2 CXCL1 OPTN CXCL8 F2RL1 PPDPF CADM3 STPG1 STC2 DNAAF2 ULBP1 PLAAT4 SPTAN1 GCHFR GDF15 ST3GAL5 ZBED3 CD59 TSPAN10 NFKB2 C1S LGR4 EPS8 TCF7L2 DNAJC4 CXXC5 ZNF267 SPHK1 PBX1 MFGE8 DPT DKC1 BIRC3 GFRA1 TMEFF2 ORAI3 GALNT10 IRF2 SNRPA1 HOXD4 LAMA5 AQP3 ANO4 ZBTB18 PPIF EMILIN2 SEMA3B MIEF2 PKNOX2 TSHZ1 CRMP1 TNFRSF10A CMBL TOM1L2 HR GPR176 SYPL1 NRXN2 THSD1 BEND7 HSPA2 CXCL12 SLC1A3 ARHGAP23 HLA-E GAREM2 LMNA CISH INHBA ITGAV KRT81 BEND6 MLLT1 STXBP6 UST ATP6V0E1 CHRM2 GCNT1 RHEBL1 TM2D3 SLC22A4 PTPRR TRIM8 PTGS2 CELSR2 ACVR1 SOD3 PDE4A ABHD4 IKZF4 RNF157 C1R PFDN4 GCK DTD2 GADD45A SLC44A2 EEF1A2 CDKN1C PPOX SNX32 PRR16 PARP4 GRIP1 APOE NALF1 FLOT2 G0S2 RELB LZTS1 CUEDC1 DST GRB10 TNFAIP8 DUSP6 GPRC5B VSIR SLC37A3 MFSD6 P2RX4 CRIP2 ENPP2 PWWP2A STARD8 CST3 COLEC12 TRAM1L1 PMP22 SUGT1 TRPV2 TNS1 PSMB9 TNFRSF10C PKDCC TFRC SMIM10 TRERF1 SLC41A2 PLXNB2 SOX12 TCEA2 PSMA5 SLC4A11 KLHL22 OLFML2A LAMB3 SSB KBTBD8 FLOT1 PMAIP1 MTUS1 RELL1 NMD3 CYTH3 KRT18 SNRPB2 SPPL2A MTCL1 COX6C LMO7 TNK2 PRMT3 LLPH DMD PRDX2 MCM5 MXRA8 SLC25A33 DAB2 CPA4 RIPK2 FMN2 CNTNAP3B NAA20 ZNF697 CNTNAP3 CAPG TCAF1 IGF2 ATP1B3 SPPL2B EVI5 RNPEPL1 OXTR METTL27 BMP1 GFPT2 ZC3H15 MAP1A STAT1 LRRC20 NYAP1 DPYSL4 LYPD1 RND3 SMAD9 IL6 GGH LMF2 MAD2L1 HIP1R KAZN HOXC11 NDRG4 FDXR C14orf93 SFXN3 TIMP2 PTS RTL5 CEP170B C1orf198 STAC PDLIM1 HS3ST3A1 GAS1 SLC38A4 STAT3 CSPG4 GPC1 ADGRG6 MAP2 FGF2 TP53INP2 UTRN VCAM1 BEX1 NEU3 SERPINB9 GALNT5 TECPR1 ZNF699 GEMIN6 ABLIM3 IFITM2 ALG5 RCOR2 LFNG IRF9 FAM167A ATP10A DOK5 MME ICAM1 HAS2 ATP2B4 CITED2 PPME1 RIOK2 EVA1A RRN3 CCN4 PLEKHG5 EVI5L PRDM1 CDK6 CYCS LCP1 POU2F2 FARP1 ABI3BP NTN1 ZSWIM4 MYOCD SKI KLF9 DOCK5 SESN2 CACNA1A MISO1 SLC16A14 TUBB3 FZD8 LRRC3 PDLIM4 CDK18 CD82 SOCS1 ENO2 DRP2 LSM5 LBH NAB1 BRME1 PLCD1 MT1X IRF1 P4HTM CLK1 MPP2 CPT1C MANSC1 GLRX PLXNA2 PCDHB13 NIBAN1 ZNF774 GPRC5A NFKBID ATP6V0A2 HSPB6 SLC2A6 ALPL PPFIA4 PXDN FTH1 VAMP5 POLR3G IQGAP3 FYCO1 RAI14 PARP8 LYPLAL1 GABRE AMH CAMKK1 BDKRB1 KRT15 CHST11 MAP2K3 SLC39A6 RASGRP1 PBDC1 RARRES2 AMOT ZBTB38 DNER PFN2 ZNF805 HSPA4L KCNE1 KDM4B NRP2 ACSF2 NFATC2 MOXD1 CRAT CDH13 DUSP8 SGSM2 NFKBIE SHB B4GALT1 ANKRD35 COMMD8 MAP6 IFNGR1 TSPAN15 GAS7 BAMBI CEP85L FN3K SHISAL1 FOXO1 KLHL5 MAB21L1 NOP16 NEDD4L CMAS ZC3H8 INA ICOSLG PLAUR GPR37 SEC11C PLXNA3 ARL5A LACTB2 FADS2 DENND6B TUBB2B ZMYM3 ATP8B1 DACT1 EIF4E SLC52A1 SEMA7A MRM1 UBE2E1 PKN3 LPAR1 SLC38A3 PLAU APOBEC3C RASSF7 C6orf62 NACAD CCL11 RPL37 EPHA4 CFLAR EDIL3 PTBP2 SAT1 SASH1 PLPPR3 RUNX1T1 OLFML3 DBP KLHL24 ZNF217 PNRC1 ADAMTS12 TNFRSF9 TMCO1 PALM ZNF674 COL7A1 SAP30 ETS2 DENND3 CA9 ELF1 B3GNT4 AMIGO2 TFAP2C NXN SLC38A9 CACNA1H RPF2 UTP25 SLIT2 ST6GAL1 REEP2 QTRT2 PPAT SNRPE QPCT SLC12A8 LIAS TAP2 EPHB3 OGFRL1 CIC NADSYN1 ATP2B1 MPP4 FGF13 LHFPL2 APLF DEF6 TMEM54 ALG3 LDLR DOP1B IFFO1 MYD88 RALGDS MRPL13 CHST2 MAFB CIB2 TGFB2 EFEMP2 KRT80 ACO1 TRIB1 UNC5B BMP4 FIBCD1 CAMK2N1 KRABD5 DENND1B NPDC1 TNFRSF14 TENM3 TNFRSF11B CLDN12 KLK14 KIAA0513 SLC29A4 MET RHBDF1 FRMD4A FLYWCH1 MAN1A1 BID BDNF TRIM2 SPEG PHOSPHO2-KLHL23 PLBD2 FLI1 ADAMTS6 RPS27A TUBB4A TNFAIP3 CD44 CYB5R3 SAMD10 C5orf46 PDE4C NQO1 DNAI3 KSR1 RASD2 NRSN2 EML1 ITPR2 CACNA2D3 GNL1 ZBTB8B SSTR1 GNPNAT1 SLC67A1 NLRP1 CACNB3 CCDC80 NEFM GSTA4 IGFBP3 OSR2 RPS6KA5 ALDH1A3 NINL INHBB PANX2 ZNHIT6 REP15 SLC9D1 CXCL3 BCAT1 KCNQ5 TCIRG1 HDAC5 ATOH8 FOS RIMS3 FSCN1 NDUFAF4 RRP15 ETS1 ARSI NAV3 WNK4 HERC6 DLX2 PXK TMEM126B NBPF1 ARL6IP5 CGA TGFBR2 CHORDC1 UCP2 TNFAIP2 COXFA4 SUV39H2 CMKLR2 CTIF COL6A1 CNIH1 B4GALT6 DMPK NUP210 HSPA6 INCA1 PKIB BAIAP2 NUAK2 LRRC17 TUB CALHM2 ARAP1 PPM1K SELENOK RGS11 SAMD4A PDGFRA TENT5B CDC42EP2 TMEM175 ZSWIM9 LRATD2 DAAM1 PCDH9 TGFBR1 SOX13 PIK3R2 ADCY9 ZNF516 PAK1IP1 CRISPLD1 HDAC9 APOBEC3G GAS2L3 HOXD3 ACTN4 VEGFA CD83 ERGIC2 EHD3 ITGA2B SNX29 IL11 CCDC9B ADAM33 RFTN1 TNC MELTF SRGAP2B IL15RA MEGF6 CORO2B TCIM SCARA3 CELSR1 HIGD1A CCL2 CACNG4 PXN MGP OSTC TEX10 PDCL3 DCUN1D5 BTBD2 GADD45B KIFC1 RIGI PROS1 KCNG1 KGD4 RASA4 LRIG1 SBSN DSP VEGFC SPDYE8 CSF1R GABRQ SLC16A5 ARID3B ABCD1 PGM2L1 ASB16 GATA6 BCL2A1 TFPI GBP1 IL11RA CNTRL HES1 RIPOR2 CYFIP2 RCAN3 GPR87 NAPG OSBPL5 TBCD NHERF2 MDM2 PIDD1 PICK1 PIANP EXOC6B BCL7C ITPR3 CLMB IL1B GSTO1 PARL CARMIL1 TMA16 ZMAT4 ARHGAP29 TLL1 NTM TMEM40 OSTM1 GREM1 RAB26 MGST1 IFRD1 LRRC15 BLVRB ANK1 ESF1 CEP295 ARHGEF17 MIB2 PSD3 CEMIP PLSCR1 DSE FBLN2 D2HGDH SHC3 RPS23 PTPN12 SLCO2A1 DENND2A DCAF13 CCL28 LIN7A STOM MEIS3 COL11A1 STK17B WDR12 NRXN3 KPNA4 DOCK4 PKN1 FHL2 B3GNT5 EMID1 PTPN2 EPN1 PSG2 GIMAP2 ATP13A3 APLN FMNL3 LHX9 MOCOS NACC2 TMEM33 L1CAM TUBD1 HAPLN1 ACAP3 FNDC3B SMARCD3 BDKRB2 CLMP IL6ST CNOT12 TCEA3 SFRP1 ACER2 MYOF DGKA CCDC92 CLEC3B DNAJB1 CDH2 TMEM158 SH3GL3 CARD10 ETV4 NIPA2 ITGBL1 ATP9A SMAD1 PPP1R3C SPCS2 DDB2 ZBED11 PARD6A EZR WDR43 KHK MTSS1 ABCA2 NDOR1 PCYT2 LMO2 CDK2AP2 HSPA14 COL6A2 LDB2 TINCR ISYNA1 FNDC4 MYLIP ZBTB10 BCAS4 ASAP3 MINAR1 AIF1L ZNF219 CAVIN1 MSC MAPK13 AP1B1 AMPD3 TENT5A TANC2 ABITRAM PIGA SOD2 MAT2B BCAM ZNF469 OMA1 TM7SF2 DDIT4 PGM1 TBX3 HDGFL3 AKAP12 RABGGTB ADCY6 CPT1A ALX4 ATP8B3 GSTM2 AR CPNE7 SERPINE1 ING3 COL5A3 CCL5 PCDH18 DPP4 CXCL2 BNIP3 DCHS1 ARHGAP18 CDC42BPG SRPX2 TSHZ2 WASHC1 CPZ SMNDC1 CRIPT SERPINB8 F2R SCOC ATP6V1C1 ZNF853 ADGRG1 CROCC UCK2 MVP XYLT1 UTP15 YAF2 ELFN2 FBXO32 PTK2B PTGER2 DNAJA4 PANX1 CALM3 MALL TMEM132A LPXN MYLK BTG3 HOXB3 FRMPD3 PODN CDK5RAP2 CASZ1 ANXA2 ABHD5 ANKRD30B APOL3 CYP2S1 RIDA GATA2 RUMY4 KCNN4 C1QTNF1 SYT14 EHD2 WNT5A PLPP4 LGALS3 ST6GAL2 CEMIP2 UNC5C CDH4 SSBP2 CLIP3 SIM2 CBX7 ANKRD46 PLXNB3 LURAP1L SMIM13 ABTB1 LATS2 GRAMD2B CARHSP1 SLC26A11 RNF138 IL32 DPYD SPSB1 PRKAA2 CLDN11 RPS17 GASK1B HEG1 USP16 RCAN1 TBC1D2 C1orf226 IFI44 MRPL42 COQ10B CCDC57 QPRT BEGAIN ADRA2A KIRREL3 S100A6 HMGA2 ATP10D RPS6KA6 ADAMTS7 HSPA1B MOSPD3 IRS1 SERPINB1 SH2D3C CTHRC1 PRTG SMPD3 SEC31B MRGPRF CNKSR3 ABCC3 IGFBP2 PIMREG CD46 INHBE RGS3 TIMP1 CCNB1IP1 DNAJB9 PRRT2 UGCG PLA2R1 MBIP PTPRE CLTCL1 TEX2 TRIQK NEK7 ZNF221 SLC7A2 TMCC2 EBAG9 RARG ZDHHC11 DCP2 NFKBIZ EIF5AL1 ABCE1 KIT TK1 H6PD VTN SDSL HFE B2M FAP TRIM6 PRRX1 FKBP1B REEP5 ADAMTSL4 DBNDD1 SNRPF USP20 NBEAL2 AUTS2 RNF208 MORC4 ZNF425 TLN2 C3 FAM234A BCL3 THAP8 TNIP1 LUM PTPRJ TFAM HMG20B PDE1C ZNF521 SIM1 PYCARD PKP3 MYBL1 MT2A USP43 PATJ TJP1 HOPX CISD2 ASIC3 ACVR2B SNTA1 CDCP1 LPAR3 BPHL TOX IER5L DNAJC6 LIG1 RETSAT OSR1 LSR RHOD EIF1AX CYP24A1 ID2 IL22RA1 SYT15 MX2 SCN9A MYEF2 TNIK POLR1C CUL9 FAXDC2 SLC8A1 AMPH EPHA2 DECR2 SAPCD2 CDK15 EIF2S1 VAT1L QTMAN PEG10 MEDAG EPHB1 TAPBP PAQR3 MBNL2 CRTC1 DYSF SLC11A2 ACTR3 ZNF706 CLU PKD2 SPAG4 PMEPA1 CORO1A EPHA3 HSPA13 KRT7 NPAS2 STC1 ARHGEF18 RGMB ENY2 DRAXIN SH3BGRL2 CASP6 PFKP NUS1 HOXD8 SMARCA2 MAP3K8 FLT1 PGF GEM IER5 IFIT3 PLEKHA3 SLIT3 FAM3C CTSS CIT C1QL1 TPGS1 EBF1 OASL RAB3B CXCL5 CDC42EP5 WDR75 KLHL26 NYNRIN CDH24 NCAM2 PTGFR EBF2 TLE4 LAMP5 PLEKHA2 IMPA2 CARD11 TRMT9B TDRD7 ARC DUSP10 CCDC85A ITPRIPL2 TCAF2 SLC39A14 DLG3 THNSL2 SALL2 IL15 TOMM7 THNSL1 MRPS24 ERICH5 AXL PLIN3 ZBTB7B FNBP1 GOLT1B IGFBP6 MNMIP1 RNF182 PADI4 ARHGAP22 KANK2 UCN2 NFIX PLCE1 ITGB3 CCDC71L SGSH IDUA JADE1 TP53I11 FST COL9A2 B3GNT2 SYTL5 SLC46A3 PITPNM3 SLC19A2 TIPE1 TMX1 PDCD1LG2 ELOC FSIP1 SINHCAF EDA2R PADI3 CALB2 ZNF395 UBXN11 APOBEC3B SEL1L3 MT1E PIP5KL1 RNF145 NUDCD1 SERPINB2 RALA PFKL HSPB8 MEST CD248 FADS3 TAF4B FHL1 TRPM4 PEAR1 GPR153 ZKSCAN8 KLF13 TGFB1 TP53INP1 CCL7 HDAC6 MITF GNG2 CAND2 MLLT11 KLF3 HERC4 E2F8 WHRN SPINT1 FAM43A COL16A1 SYNM PRAG1 NAGS FASTKD1 ARHGAP33 LOC728392 CDH18 GJD3

Column: ppat.1006102.s006.xlsx-Tab_2-2000-2015_QIAGEN_All_rights_reserved
Genes (607): JUNB SENP6 CDKN1A TNFRSF25 KLF6 EGR1 TNIP3 TRAF2 BIRC3 OTUD7B DAPK1 TNFSF12 EZH2 IL5 ZC3H12A TRIM38 PIN1 MAPK13 GTF2B FXYD5 IRAK2 FGF8 CDH2 LAMA3 S100A6 DDR1 ETV5 PDLIM2 IL36G FCER1G CPEB1 IL32 TLR5 CD99 EED FOXO4 IDO1 UXT ZEB1 STK11 TRPM2 STAT3 F2RL1 LILRA2 SOCS3 LIMA1 TERT XIAP KCNN4 CCR1 PTGER1 IL1B IGF1 CLU MED7 INHBC TGFB1 PRKCE BMP10 S100A7 TCF12 PBX2 IGF2BP3 IRF3 MSX2 NTRK1 KMT2D CD74 SMAD2 EGFR IL17F IL6 ERBB2 SCARB1 YY1 SMARCA4 PSMB1 HDAC10 CD300LF SELPLG CHRNA7 CCL21 FABP5 WWOX YWHAZ COL17A1 RHOA ZNF217 MAP3K7 BMX PTGS2 SOX2 BMPR1A AREG PRKCD SNAI1 VCP EGF JUN LPA PARK7 MIF MUC1 BMP7 SYVN1 CSF1 MAPK1 OGA CD163 PGR IFNG SERPINB5 CUL4A PRKACA SND1 CEBPB HSPB6 RELA DLX3 HIF1A TAC1 PTGS1 RELB TFAP2B SYK PELI1 CDKN2A RNASE2 FASN LILRA4 NR1H2 PPRC1 NOS2 PADI2 LPAR3 FBN1 IL37 CDK5 PRKAA1 ADIPOR1 PDCD4 PHB1 RAC1 CSF2 SMAD4 MAX KSR2 TXN EIF2AK2 GNA13 NCOR2 HSPB8 SENP7 DNAJA3 CBX5 CXCL12 TNFSF10 HS6ST1 NFE2L2 MMP8 HSPB2 NR3C1 CLEC7A BRAF NGF CD300C MAP3K3 HNF4A BRD2 SENP1 IFNA2 STAT5A WT1 CDK2 PPARA SH3KBP1 LIPG IL13 TLR7 KLF11 HNRNPA2B1 BRD4 IRAK4 NANOG ECSIT TNFRSF1A VIM PRSS2 IL1R1 MBD2 BST2 THBS1 IL13RA2 TCF4 CDH5 HGF TLR3 IGFBP2 PAK6 FN1 CD14 IFNL1 MTF1 PRKD1 F7 CKS1B SLC52A1 GFPT1 CEACAM1 ETS2 HBB TNFRSF10B CYBA TLR2 TAF4B SPIB ESR2 LPL PPARG LCOR ETS1 PIK3CG IL2 NLRX1 NUPR1 NLRP12 GPR32 MYD88 TLR4 WNT5A ITGB3 HMGA1 TRAF3 CUZD1 NOD2 AIF1 LGALS3 LILRB4 MRTFA PELP1 ACVR2A IFNB1 ADORA2B TBK1 MAP3K8 TPSD1 BMPR2 SP3 NKX3-1 CREB3 TLR1 NOD1 RETN HMOX1 SP1 GBP1 CD28 TIRAP ESR1 SMPD2 IL21 BAHD1 GPBAR1 GSK3B VDR NOXO1 SSRP1 HOXB9 TANK CPEB2 FGF16 PF4 DNMT1 FOXO3 AMBP LMO2 SBDS USF1 NFYC OSCAR FOXO1 ANG IL33R ITGAV PROC COL18A1 IL15RA MSC PLAUR TGFA PYCARD TMEM9B ENTPD1 IL11 HTR2B GBA1 NCOR1 SUV39H1 JUND REL HIC1 CARD8 ZC3HAV1 NFKB1 DGKH INHBA MED1 GIT1 AURKB IL36B BPI HDAC3 CDH1 JAG2 KL SMAD6 IKBKE BCL6 TFAP2A HSF2 AIM2 PROK2 BCL3 PLA2G2A MAP2K1 MAP2K7 CD44 TGM2 ITIH2 NAMPT NEDD9 KRT14 PLAT HOXA9 ITGB1 TNF PRKCA ATG7 SAA1 LPAR2 NRXN1 FCGR2A HRAS CDKN2C RSL1D1 TP63 PLG CCL5 OSM IGFBP4 NEU3 ADRM1 CARD11 SIN3A FANCA SRC PELI2 RTKN FASLG BCL10 FLNA ELF4 ABL2 IL10 FGFR1 ITGAX NEUROG1 FANCC CTSB IL25 FAT1 HDAC1 ALB SP100 PROCR AXL CD24 KDM3A MAP3K14 IL18 FFAR4 SPI1 OLR1 MAPK9 ADIPOQ PDCD1 NCF2 PRTN3 SPINT2 HS6ST2 CTNNB1 SCD TNFSF15 NCOA1 ACVRL1 EGLN2 TAGLN PIP5K1A PLAU CXCL8 TRAF6 RASGRF1 TREM1 SMPD1 TAB2 CEBPA IKBKG TLR6 CXCL10 CEBPD FCER1A TSC22D1 F3 MUC4 STK17A MEFV VEGFD KRAS RAF1 MAP3K11 IL15 RNASE1 P2RY2 CASP1 LY6E KCNMA1 TNFRSF18 THRAP3 HMGB1 MYC GDF2 CDK7 TP53 ETV1 PAX5 BSG GMFG AHR NPY SENP5 CREBBP ID1 CHUK TLR8 MYADM PKNOX1 RAB1B ITGA3 CUX1 IL1RN GNA15 IL33 DICER1 NLRP3 BTBD7 SLPI NFKBIA GABPB1 ITIH1 ATM IL18RAP CD47 PSIP1 GPX4 CAMP ILF3 FOSL2 BIRC2 SPP1 NKRF TGFB1I1 XBP1 FOSL1 BGN CIP2A STK40 IL27 CDK9 YBX1 MAPKAPK5 DUSP4 DUOX1 BUD23 GLI2 FLII NOTCH3 CCL2 GAPDH SOCS1 MAPKAPK2 TSLP ZBTB16 PTEN SIRT6 P2RY6 LGALS3BP MED21 PTHLH CCNT1 ATF3 CYSLTR2 ABL1 CHI3L1 RBM8A FOXL2 SUZ12 PLAA BTK PRMT1 OCLN TAB1 CSNK2A1 IKBKB SFRP4 HSPB3 IGFBP7 HSPD1 CCN2 IL1A ANXA2 ZNF350 SIAH2 LEPR TOX4 HLX AMH POPDC2 DACH1 SUPT16H RIPK1 DGKE TBP LILRB1 PDPK1 CASP10 TP73 ITGAM IL17A GH1 MARCHF6 IL1R2 CBX7 PGF PAF1 FPR2 DDB2 MAPK8 FAS FGF2 POLR2A CC2D1A BAZ1A IL3 LPAR1 HTRA1 ACKR1 CD40 ADAM17 TAL1 CABIN1 MAP3K10 CHD7 STAT1 FOSB IL4 RORC EZR LDB1 PIK3R1 CXCR4 PLA2G4A S100A9 RARG PSMD10 AR EP300 TLR9 TNFRSF12A S100A8 FOS F2 APP PTAFR BMPR1B KITLG CREB1 BHLHE40 MACROH2A1 C5 UGDH GNA14 AFAP1L2 CLDN7 THBD PTH PPP2R5C POSTN CCN5 ACVR1 SIRT1 IGFBP3 CD40LG P2RX7 MECP2 DYRK1B TNFSF14 S100A10

Column: ppat.1006102.s005.xlsx-Large_scale_screen___rep1_2-Gene
Caption: average of two screen replicates is shown as a dot plot in Fig 2D (**S1 Table**)  Related to Fig 2.Large-scale ISG screen: Lm infection in STAT1-deficient fibroblasts shown as Percent infected (percent of GFP-positive cells in RFP-positive population) cells and Z-score of infection.(XLSX)  Click here for additional data file
Genes (349): ADAR ANKFY1 TRAFD1 GMPR CD69 SMAD3 CD163 MTHFD2L RTCB SLC25A28 COXFA4L3 IFNGR1 BLVRA GALNT2 GEM TRIM21 DTX3L NAPA NOD2 CDK18 RIPK2 CD80 NEURL3 IFIT2 AKT3 VMP1 IFNLR1 JADE2 NFIL3 PRAME CDKN1A GPX2 NCOA3 ADAMDEC1 GCA ETV7 ZNF385B CD9 IFI16 DEFB1 DEPP1 NMI IFIT1 BCL3 GTPBP2 IFI44 MCUB STARD5 HLA-G MAP3K14 LGALS9 RTP4 RIGI S100A8 TYMP JAK2 CRP IL6ST PXK MAX SPTLC2 SERPING1 PNRC1 SLFN5 HPSE CTCFL ANXA2R ATP10D CD274 PI4K2B MARCKS BATF2 PSMB9 DDIT4 SLC15A3 PNPT1 DHX58 PFKFB3 SNN MT1H TRIM38 IFIT5 GBP5 AQP9 SERPINB9 CLEC4D CASP7 MS4A4A FAM241A MAFF IFI6 LGALS3 PADI2 BAG1 DDX3X LY6E AIM2 NAMPT ATF3 UNC93B1 ODC1 UPP2 WARS1 STAT2 PHF11 IL17RB IFI44L NPAS2 GJA4 ARG2 TRIM25 CRY1 GAK CSRNP1 MAFB STAT1 PLAAT4 SOCS1 IFITM3 XAF1 TBX3 ENPP1 RBM25 CX3CL1 OAS2 SCARB2 IGFBP2 RNF114 LRG1 PMM2 CD74 IRF2 NT5C3A DDX60 CCL4 MVB12B TDRD7 PSMB8 IL15 RBCK1 TAP2 TAP1 NDC80 GLIPR2 ANGPTL1 GBP4 FKBP5 TENT5C ADM APOL6 ZBP1 RNASE4 IFI35 STAT3 MYD88 IRF7 SAA1 CCL2 CCL8 UBE2L6 B4GALT5 SAMD4A MASTL NUP50 C4orf33 LIPA SLC1A1 OPTN SCO2 TMEM140 LMO2 SSBP3 CCNA1 SP110 MT1F AMPH CES1 TNFSF13B GPATCH11 SUN2 KIAA0040 TMEM255A ABTB2 SLC25A30 CPT1A GK WHAMM APOL1 HLA-E GBP1 RPL22 CXCL9 P2RY6 CCDC92 GLRX TMEM268 EHD4 THBD PARP12 PDK1 DYNLT1 TNFRSF10A SAMHD1 MYOF HSH2D TXNIP ABLIM3 CEBPD FCGR1A TMEM51 PDGFRL GBP3 ANKRD22 ALYREF GBP2 IRF9 ARHGAP17 ELF1 BMAL1 BTN3A3 LAMP3 PLSCR1 CLEC4E ISG20 GCH1 EXT1 STAP1 IFIH1 CLEC2B HEG1 TREX1 TRIM34 CCR1 CXCL11 IFI27 PRKD2 RAB27A PLIN2 C1S CDK17 EPAS1 MKX MT1X EIF2AK2 MX2 ULK4 RASSF4 NCF1 MCL1 CHMP5 ERLIN1 IFI30 HLA-C MCOLN2 FFAR2 SLC16A1 TRIM5 DCP1A TCF7L2 FNDC4 SPSB1 EIF3L APOL2 CCL19 IMPA2 MT1M HES4 PML VAMP5 CGAS ISG15 IFIT3 MSR1 CMTR1 FUT4 AHNAK2 IDO1 ARHGEF3 USP18 IL1R1 LEPR LAP3 MAP3K5 TNFAIP6 SPATS2L JUNB MICB COMMD3 BCL2L14 MT1G SECTM1 CFB PPM1K CXCL10 IL1RN TNFSF10 HESX1 HK2 ALDH1A1 LGMN CD38 FNDC3B APOBEC3A STEAP4 SERPINE1 BUB1 SOCS2 PIM3 G6PC1 FBXO6 GZMB YBX3 OGFR MAB21L2 SIRPA VEGFC TAGAP OASL NRN1 DUSP5 PUS1 HELZ2 CYP1B1 PMAIP1 HERC6 FZD5 PLEKHA4 HLA-F ETV6 CYTH1 RNF213 B2M TNFAIP3 CREB3L3 IRF1 CCL5 TRIM14 RGS1 RNF19B RETREG1 MX1 IFITM1 PTMA IL15RA EPSTI1 CCND3 TIMP1 TLR3 TENT5A

Column: ppat.1006102.s007.xlsx-Tab_1-gene
Caption: TRIM14. Ingenuity Pathway Analysis failed to identify possible upstream transcriptional regulators (Fig 4D and **S3 Table**)  Related to Fig 4.Tab 1 Differential gene expression between STAT1-deficient fibroblasts transduced with lentivirus expressing Fluc or TRIM14. Tab 2 Upstream regulators identified by Ingenuity Pathway Analysis for TRIM14-regulated genes.(XLSX)  Click here for additional data file
Genes (1840): TTLL1 KIF17 DBNL RPS27 OAS3 SLCO2A1 ACTA2 RAC3 ATP5IF1 HDGFL2 MAN2B2 SPTSSA PHLDB1 MNAT1 AFG2A ANK1 TENT5B PPAT STX10 MIMS1 FBLN7 JARID2 PSG4 MAPK3 MISO1 TFAM PBXIP1 PGF LHX9 AMOT CLSTN2 NT5E NACC2 RAB18 LYSMD3 MRS2 PARP10 ZNF488 TAMALIN CD164 RIPK2 SLC29A4 NECAP1 NME3 FAM3C LDLR CACNA1A GAR1 SHF KCNAB1 MAP1LC3B SCML1 CPEB4 FBXO32 RGL3 DGCR6L CRIP2 UBE2D3 LRP5 MIGA1 ARF4 TNFAIP3 CFB NHERF1 COPS2 IL7R NADSYN1 IL17RC PMM1 NDUFA5 RIMS4 OTUD6B LIN7C WNT2 FAM78A MIA3 CUL9 CTDSP2 MPHOSPH10 SINHCAF PLXND1 GALK1 SLC25A33 ADAMTSL4 FRMD8 LIAS TLCD3B MAP2 GTF2A2 LRRC17 FHL1 IFIT2 OASL SLC4A5 KLHL4 ZNF853 TOR4A MAPK6 DPYSL3 PKN1 RAB26 LHFPL2 PDE4A CTSF CCDC106 ASS1 IFIT3 CCDC85A MYORG ATG16L2 MB21D2 SCARA3 SUCO SKA1 USP53 RPS6KA2 VASH1 ZNF362 SOCS2 SHFL ITGA2B LZTS2 NAMPT IL27RA CCDC89 MDFI ZNF518A NDUFB5 HSPA1A SHKBP1 TRMT10C SRRM3 GPSM1 GATA2 LGALS3BP NYNRIN SNCB SRRT AGPAT2 ELFN2 SEMA3B PYROXD2 CCDC92 C1R LIF DYRK1B CAMK2N1 NDE1 PMEPA1 CHD6 JAG2 ASB16 ANKRD9 TMEM39A JAG1 MAP4K2 DUSP4 SSTR1 ME3 NUDT1 ADAT2 CDK18 MRPL42 DNAJC24 C1RL CSNK1G3 GAL3ST4 CDKN2C TBC1D16 F11R ZMPSTE24 PDGFRB EPHA4 ZFPM2 ODAD3 KBTBD8 IL1B SAC3D1 NPM2 TAF1A APOE COMMD10 ITGAV CTHRC1 CHRNB1 CLCA2 CACNA1H PRTG GPR162 FBXW5 SLC30A7 C17orf58 HAGH GSTM2 FLVCR2 SBNO2 IGFBP4 ABHD13 IRX1 CHST3 CCDC136 SLC39A14 REXO2 SLC6A15 EDEM3 NRXN2 GNG2 ZNF706 TMEM267 KCNG1 USPL1 CC2D1A ACACB BMPER TACC3 CXCL12 SLC52A1 TSLIG3C CADM1 SSH3 VRK1 HES1 MYO1D CLIP4 IGSF3 BEGAIN TNNT1 PTGS1 TRMT13 ERBB2 KLHL36 COL11A1 MAP3K7CL ABCA2 B3GNT5 MNMIP1 ABCA7 ZNF774 LYRM7 PALD1 EFCAB11 SLC16A1 MTF2 POC1A ASRGL1 NFIX TMEM47 CLIP3 NSMCE2 PTGS2 PANX2 ABCC9 RALGDS VCPKMT ZMYND10 ACSF3 ZCCHC9 QPCT PPP1R9B PCDH18 NEURL1B MYPN CADM3 DOCK4 IRX5 SH3GLB2 PTPN13 RALY SOD3 ALG2 INHBE STAC2 ELMOD2 CACNA2D2 GKN1 CHRDL1 ERO1A TMEM40 LAMB2 PLD2 TENT2 DIMT1 WNT9A ZNF319 SURF2 ADGRG1 SNRNP70 GSDMD CFAP263 SMO KRT34 LZTS1 SH2D5 FBLN1 CNTNAP3 MYL9 TM9SF3 PLEKHA1 TMCC2 CARNMT1 PIK3C2B SH2D4A POLR3F PGM2L1 SEMA4F FRMD5 ADAMTS10 NDRG2 ACADS NAGS EPSTI1 DCLK2 TIPE1 FOSB MTCL2 MGAT3 VSIR PHF7 PPP1R3F SLC7A2 ARL4D TFB2M CHLSN DHCR7 COQ10B APCDD1 SLC38A3 PTPRK CBX7 CCHCR1 PRMT2 CDC50A MVP CDH18 ACSS2 ATP8B1 ZDHHC9 ARHGAP35 ZFPM1 HRAS IFI44 PDZD2 CAPN1 IFFO1 TFRC TMEM8B GBP1 ITGA7 PEX11G TEKT2 PIMREG GIT1 GLIPR1 CSPG4 SEMA7A KRT17 PLEKHG2 RNF150 NUP210 CIC GTPBP10 TXNDC9 PPP1R26 TGFBR3 IRF7 SMAD1 GCK CPEB2 FBF1 MYO1C SPRYD7 RPS17 HOXB9 SPIRE2 FAM241A PKP3 TRABD2A LIG1 NUFIP2 SPTAN1 SPACA9 FAT3 NCEH1 PBDC1 PIDD1 LMAN1 PPIF RSL24D1 TMEM154 CEBPD TNPO1 TSPAN14 TOR1AIP2 FAM110A TNK2 FAXDC2 DNAJC22 LCP1 GSTO1 FYCO1 GRAMD2B AP3S1 STK32B POLD1 KDSR SUOX HAS2 CBX2 SLC12A8 TAF4B THSD1 PTAR1 USP46 SLAIN2 LRRC45 CUL2 MIEF2 CASZ1 TNFRSF1B FOXM1 ARL15 PNMA2 HMGCS1 TMEM141 FKBP8 VWA1 UTRN NQO1 GAD1 CACNG4 XPO4 CNN1 IBTK GASK1B MCL1 CABIN1 KLHL21 DYRK2 DENR ERP44 DNAJB4 PRKAB2 CALM3 GMEB2 CRLS1 TAF13 RPH3AL MAP3K14 PEG10 SLC35G2 IL22RA1 FMN2 TFR2 RAB12 HDAC9 TRIM3 TNRC18 ATL2 CD47 FOXC2 SCUBE3 HR ARL1 PLOD2 TGFBR2 PAOX KIAA0513 PEAR1 ALDH7A1 HMOX1 ARL4C IGFBP5 PRAP1 PLEC MMP11 MARS2 DRP2 ABHD11 PGGT1B HDAC5 SNPH MAP3K5 CDV3 CDK17 TRAPPC6A SEMA6C GBX2 CPA4 SELENOT CETN3 TSHZ1 PSMC6 TBC1D3F NAV3 TMED5 BZW2 TRIM46 ZNF385A RTN4 METTL27 PIP5KL1 CERS4 PHOSPHO2-KLHL23 PPM1M METRN UTP15 UBXN11 SAPCD2 OSR2 PELI1 COMMD8 CYTH3 HSPB1 MYBL2 TUNAR SYNM ASAP3 RAB1A E2F1 E2F2 PIR TGFB2 FNDC3A IER3 TRHDE MRPL30 RRAD SACK1H PDGFRL MAPK11 CD274 IL11 TNC PDGFRA CDC25B CNTNAP1 UNC93B1 CPZ SULF2 PSD3 ARNT2 OSCP1 SART1 KIF3C CASP6 MXRA8 MBLAC2 SETD7 CYFIP2 SSR3 ZNF219 COL2A1 RTL3 CES2 GRPEL2 IKBKE FBXL15 PXMP2 SLC4A8 IDNK CSF1 ARHGEF17 FLT3LG GOLT1B MEX3B TRIR PLXNB3 DAB2 SPCS3 LAMA4 CASP1 STMP1 SARDH ZKSCAN3 DMC1 C1S ABHD17A PDE1C EDC4 ENKD1 NUMA1 CD14 CLMP ERFE IRF2BPL FZD7 GSTM4 ARHGAP23 STAT5A CD99L2 CPT1C ZSWIM9 ETF1 G0S2 PIN1 NAT14 KHDRBS3 PLPPR3 CGN PCYT2 WDR75 SDSL MTERF1 RANBP6 USE1 DNPH1 GAREM2 TMEM263 RARRES2 APOBEC3B C3orf52 EMILIN1 ERMP1 IGFBP2 LPAR3 SH2D3C SPATA20 SLC38A4 SEMA3C ITPRIPL1 AMD1 DMPK IFITM2 ASPH SH3BP1 ITGBL1 MFSD6 MRPS10 GYG2 FBXL7 POGLUT1 GPR153 MINDY1 TOX ADK TNS3 HAPLN1 MORN1 NEDD4 DCN MORN4 PBX4 AOPEP BBC3 CENPK POLR3GL GPC1 ORMDL1 GLIS3 ADAMTS16 NMB ADAMTSL5 UCP2 CDH24 RHOD PODN SLC2A4RG C11orf71 HOPX CACNG8 CCM2 ABI3BP OSTM1 SLC41A2 SETDB2 FLOT1 FLOT2 NDUFAF4 ANKMY1 LURAP1L OLFML2B SLC16A5 SQLE CYB5R4 MAD2L2 MCTS1 DAPK2 NATD1 ITGB3 STC1 MYLK PSG7 KCNE1 TMEM134 SLC37A3 CCND1 RGS14 USP12 PPFIBP1 GCHFR SAMD4A GDNF SAMD1 VASN HOXD3 NTM SYPL1 TANGO2 FRA10AC1 EMC2 SIPA1 CNIH1 LTBP1 UBE2V2 CORO1A CD70 EGLN3 GNPNAT1 LONRF1 HLA-A TNFAIP6 SHANK1 SBDS RPL22L1 TDRD7 ESM1 JPH2 ZBTB8B SLC2A11 AR C1GALT1 CEP170B ZFP36L1 GLS2 TEDC1 SHROOM2 RGS12 VEGFC DCHS1 DLG3 DRC3 DAG1 LRFN3 MAMDC4 ST3GAL2 MARK4 SCG5 MMADHC CPT1A GOLGA8O ACCS HAUS4 NOTCH3 ADAMTS6 RNF215 ARHGEF6 MEIS3 MAP3K2 S1PR5 GADD45B CXCL2 NAPG PDE4C NISCH IDH3A SUB1 HSPB8 PRSS23 KGD4 TXLNG AP1AR PHF21B PYCARD RIMS3 WWOX ZNF254 KCNE4 CMBL GBP2 TMSB10 GPRC5C TLCD2 DNMT3A IFRD1 TRIQK CHRNA10 INHBB ANKRD46 FAR1 SLC38A10 THOC6 PLAGL1 CORO2A PSMD12 INHBA AKAP5 SEC24D DUSP10 LYNX1 PTH1R MTHFD2 ZNF862 HS6ST1 CCDC124 PRR16 TBPL1 GRIPAP1 PPL SAP30 ANGEL2 CNKSR3 SRFBP1 ACAA1 PPP1R37 ATP6V1C1 PGPEP1 BACH1 PER1 ARMCX1 EIF4E SC5D CALB2 GEMIN2 LSP1 FCGRT LIPG PRMT3 TSPAN13 TNFRSF9 GNA11 SLC38A1 TWF1 HSPA2 UBE2D1 DNAJC6 ARHGAP29 PHLDA3 MYO18A ABITRAM MPP4 TMEM161B CAVIN1 HMCN1 DDAH2 LACTB2 DOCK2 REEP3 OXTR EHBP1L1 VEGFA GALNT15 ZNF524 H3-3B SNTA1 FICD KRTAP2-3 YOD1 CHCHD6 JUND OGFR TPGS1 RARG WDR89 ZBTB10 NFATC4 MTX3 EGR2 DNAJB9 PLAUR IFT122 NAA38 CD59 IGFBP6 NABP1 SLC2A3 EVI5L ENPP2 ZNF608 ALDH3B1 TNFRSF14 ZNF174 TCEA2 LYAR PFDN4 H2AX FRMD6 RNF208 PPM1K ADAMTS1 P4HTM AMMECR1 ATG12 KIAA1671 IRS2 TPRKB RAI14 RILPL1 MME ATP6V0E2 ZNF185 GLRX3 ZNF140 PTHLH AIP SALL2 IL2RB USO1 CDT1 GTF2F1 MOSMO FAM91A1 COL4A5 MIX23 TMEM52 FKTN PURA ARL5A WHRN COL9A2 AFF3 CD2AP PPFIA4 CTIF PMAIP1 RIN1 CELSR2 NTRK3 ALG10B EIF2A PPP2CB TWIST1 HTRA1 ALS2CL PNKP ID2 CMTM7 TMEFF2 IQCC DNER JUP PITPNB WBP1L MICAL2 EBF4 ZNF146 CDC45 FASTKD2 ATP8B3 BCAM CDC42EP5 CCDC57 CCDC91 ADAMTS15 CHST11 APEH ZSCAN18 HOXD4 DLAT RHOQ RALA ACVR2B NGFR DLG5 PRSS12 CHD3 AIF1L CNN3 TP53I3 NXN WDR43 MAK16 IMPA2 MZF1 SERPINH1 EPHB4 CLEC3B GFPT2 CHD7 HDAC10 EEF1A2 SREK1IP1 NOL10 PADI4 ALG6 MRC2 HMGA2 NIBAN1 PLAT ZNF805 FKBP2 FZD1 TIMP3 TLX2 SYT14 LYPLA1 OSTC TP53I11 SMURF2 TAF1D MOSPD3 RUVBL2 SLC12A7 PAPPA ARHGEF4 ITGA2 SOAT1 GAA MAGI1 GSN ABHD5 BPNT2 LRIF1 SLIT3 KCNN4 ZNF697 LHPP MDK ID1 FKBP1B TMX3 RPS6KA5 PKMYT1 SPSB1 BLVRB TMX1 SERP1 SMPD3 PBX1 DRAP1 PLCB3 CARD10 CXXC5 COL8A1 HUNK SEMA6B EFEMP2 SCOC OSBPL5 PPP1R35 KLF2 RNF138 MRPS35 ITIH4 HMG20B ADGRB2 ARID5A NKX3-1 PLXNB2 H1-10 SCNN1D EPOR PSMB9 LY96 ARHGEF40 RASSF5 DNAJA4 TONSL RNASEH2A DDX21 HAPLN3 ARL6IP4 HHIP IL6R MRPL50 NCAPD2 AIMP1 EOGT COXFA4 FNDC4 ARHGAP33 LGALS3 GJD3 ADAMTS7 HDAC6 PAQR3 PDZD4 DDX60 SLC35A3 PARD6A CYB5R5 IFI6 IGFBP3 SLC2A13 EMID1 COQ8B H6PD FN3K RHBDF1 MAN2B1 PNPLA7 EFNB1 LAMA5 PAX3 TRPM4 RASD2 CRAT REEP5 CBR1 EPS8L2 STC2 TMEM33 FEZ1 GPR180 ZNF267 ST6GAL2 EFS CARD11 PPOX DUSP15 SAR1A ETFB POLR1F BRAT1 COLEC12 PIP5K1C CCDC85B GABRQ PEX11A CTSZ RUNX1 SORBS3 RSL1D1 UTP23 ACSF2 LEPROTL1 NUS1 RIMOC1 TBCD KDM6B CCDC59 EIF3M CHRM2 DEF6 SLC4A7 CDKN2D ADAM33 RPF2 ATP6V0E1 OBSL1 CRABP2 HSD17B12 EGFL7 SERPING1 YPEL3 EPHA3 TVP23B ECM1 TSHZ2 HSBP1L1 KIT MDGA1 COL4A2 HTRA3 VMA21 STAT1 ACKR3 GADD45GIP1 CUEDC1 POU2F1 SRPRB LRP3 BORCS6 FOS CALCOCO1 DECR2 SF3A2 RIOK2 PIEZO2 CNN2 SLC25A36 HLA-C NEXN U2SURP RARS1 TMEM167A BCL3 UBA7 SLC16A14 ATOH8 DAB2IP MOCOS OLFML3 TRIM56 PLPP4 UAP1 CDC25A RPL9 LMO7 UBXN8 INSIG1 GPX4 IL11RA SUV39H2 ITGA6 POMP CSNK1G2 ABTB3 GPR87 PSME4 CA9 DGKQ KLHDC8B TUBB4A TWIST2 NLRC5 HSPA1B C1orf35 TM7SF2 AASDHPPT PDLIM2 CES3 CPEB1 RHBDD3 ARC MOB3C NREP ALG8 ZNF135 PRKCZ NDRG4 CABLES2 TMEM119 MT2A MBD3 CA11 E2F8 FGF2 ABHD17C RNF149 KLF3 C19orf25 ALDH1L2 BTBD2 CHST14 MTSS2 RNF40 TCEA3 KCNAB2 HIRIP3 SLC44A2 SIPA1L2 CAPG LYPLAL1 RCHY1 FANCE LRRC20 THRA DCP2 SOX9 EFNB3 GNG11 ACAD10 DVL2 ID3 ARL10 OLFML2A TMEM245 CLEC11A CDK5RAP3 MICAL1 RCAN1 SIX5 MOSPD1 ACSL4 GXYLT1 UBE2L6 NDUFAF8 CACNB3 GOLGA4 SH3TC1 RASGRP1 GAMT HMGCR ORC1 TAFA5 SERPINE1 NLK CDK6 DNASE2 TSPAN10 SLC19A2 TPPP LRP10 NME4 LPAR2 CCDC74A ORAI3 UHRF1 ACTR10 GCSAM ALAD G6PD DAPK1 IER3IP1 ETNK2 CLSTN3 FGFR3 GAS7 CCDC102A RABEP2 CXCL5 TPM2 ZBTB21 GALNT5 KANK2 TGFBR1 ZNF79 IL12A PMP22 GLRB C1QL4 LAMC2 SLC71A1 STX3 DUSP8 EPN1 ATP2B1 TFPI UFM1 ALDH1A3 MEST SIRT7 EIF5 EDF1 SCN4B CDC42EP4 TMEM38B FAIM2 CLDN12 DCUN1D5 PRAG1 TMEM192 THAP6 CITED2 INCA1 ZNF618 ELOC FEZ2 RFX2 TMEM168 IGSF8 NUDCD1 NFATC2 KIFC1 S100A10 TMEM240 UGGT2 MAST3 CCDC69 PPP1R1B C2orf69 HOOK2 GALM IFITM1 PLEKHA4 KITLG SFXN3 CPTP SLC16A3 SUSD3 CHIC1 LAMP5 STK17B HBEGF NINL TXN ARHGAP18 CFAP58 C2CD2 UCHL3 QPRT KHK LPAR1 YAF2 AGRN ZC3H8 CHORDC1 IDH2 RORA USP14 TMC7 MYLIP ASNS BCL7C MRPS34 MAFB ABLIM1 ABCB6 RRAS2 UNC13B AHNAK2 IRGQ SPRED1 TCEAL3 HSD17B14 CAND2 FOXO4 PREX1 ANXA6 B4GALNT4 EIF1AX PDK2 ICAM5 ZNF184 BTF3L4 MYPOP SH3RF3 GNAZ TET1 MYOZ3 SNX32 ISYNA1 NIPA2 GFM1 MRPS18C PTGES SDHD SERPINE2 REPIN1 NYAP1 TCIRG1 ZDHHC11 ASPSCR1 BCAR1 HS3ST3A1 FNDC3B DTD2 DGKA E2F7 LMCD1 CLIP2 IFI35 MSMO1 RTN4R S100A3 SCG2 ZDHHC1 SCARF2 MAN2A1 CIAO3 RASSF7 DCBLD2 UTP11 ALDOC AMH DPM1 PHLDB2 P2RX6 STXBP6 DUSP3 UBE2K OPLAH ABCE1 UBE2E2 FILIP1L ATP13A3 CRIPT MOB1B NXNL2 NBEAL2 PLCD3 BSG S100A6 MVB12B C1QTNF6 PACSIN3 KLHL22 PABPC1L UCK2 KIAA1217 SPCS2 ZNF205 TBC1D2 CACTIN STMN3 NUDT4 MAP1A MT1X INCENP ZNF273 APOBEC3G FAM131C FAM234A ECI1 SLC4A11 ZBTB17 SLFN5 CYP24A1 CARMIL1 UBA6 CD248 MGP BICC1 PPP2R2B CGNL1 TLL1 TPPP3 APOBEC3C CCDC74B B4GALNT1 CLDN23 SYNPO POU2F2 MFSD1 PSG5 TRIM26 JADE2 RWDD1 WDR36 NHERF2 PHF2 ERGIC2 PKN3 FBXO17 CCS RPS6KA1 PLAGL2 SLC35E4 IRF2BP1 VXN DBP MGARP ZNHIT6 CNTNAP3B CD55 CEND1 GPR37 KRT18 WNT5A CD46 FAM222A SERPINB7 PHTF2 PEX12 SERINC3 BCL2A1 SLC67A1 IRF9 FBXO44 EFNA1 RASA4 MCM5 AVPI1 MZT1 RND3 ABHD8 LSR BCAT1 GDF15 SNRPB2 DACT1 APLP1 IL6 ACBD4 CHMP2A EPHB3 FLYWCH1 DIO2 DBNDD1 NEFL PPP2R3A NBPF1 CDKN1C TUBB3 PCDH7 AMPD3 NOL11 SEC62 MPHOSPH6 C14orf132 STING1 EEA1 GFPT1 CYTH2 KIF5A DNLZ TRIB1 DEPTOR MIB2 LYPD1 BTN3A2 SYNE3 IDI1 PDCD1LG2 ABCD1 SKI ZBTB18 SPRY2 NUCB1 OPCML CDH11 LAMTOR4 ZBTB38 NAA15 MSL2 E4F1 UBXN1 KDM7A F2RL1 PLEKHA3 CAPN5 RNF157 TTYH3 NRP2 CCDC126 IRAK2 SH3BGRL2 GALC DENND6A CROCC TLE5 MMGT1 LBH RGMB CCNC GMFB FST CCDC40 LUM RAP1GAP IFITM3 PSRC1 PRRT2 DEPDC5 PSAT1 C6orf62 SCAMP1 IQCE SLC7A11 SMIM13 MC1R CCDC9 IL1RAP UCN2 IL32 LRRC27 TSPAN15 IGIP OTUD4 RAB32 FZD3 SELENON SERPINB2 SMYD3 PALM EIF2AK3 MBLAC1 REEP2 LMNA PARD6G PKP1 C20orf96 BAHCC1 DDB2 NAA25 LCOR TRMT5 EPHB1 PTK2B TINCR ZNF521 RLIG1 USP49 NOP58 CALHM2 TRIM14 COL3A1 PTPRU MEGF6 BTG3 LIMS2 ITM2C ADTRP INSYN2B CXCL8 PHLDB3 PPM1J VTA1 ECHDC2 BOLA3 CHAC1 PRPS1 EIF3E ESF1 TCFL5 PALS1 CBR3 PIANP HSPA6 GMIP SLC39A6 PNPT1 SLMAP CREB5 BTN3A3 XPC VPS54 DDRGK1 XRCC1 RMND5B FMNL1 TMED7 TRIOBP PTPRR TECPR1 TMEM121 CADM4 CCNT2 EIF5AL1 BGN MTCL1 COL5A2 SDC3 OSBPL6 SYTL5 TRPT1 POLR3G ABHD4 COA8 THY1 MAP3K11 RNF145 CYP51A1 PPP2R2A KIF20A ZNF678 ABL2 TMTC3 MOV10 ARHGEF18 IPMK HDAC11 VLDLR TNS2 CMPK1 LYSMD2 EIF5A2 PIGA PRKAA1 NMD3 TDG FZR1 KREMEN2 TK1 PADI3 CORO1B MAML2 ELL2 PFKL CXCL3 DUSP16 RBCK1 NAA20 AMPH TBCEL JCAD ALX4 AKT1 PLEKHH3 MAP6 PLCD1 BMP4 REX1BD SLC35D1 MGLL ZNF169 MCM3 SHROOM3 NRBP2 LHX2 CYCS RABGGTB PLEKHA7 KLF6 ROGDI FAM217B MCM2 BMF FTH1 ANKRD35 FAM20C CD44 TP53I13 FLNA NAA50 FDXR SDK1 SLC22A3 PAQR4 ARAP1 EFCAB14 TMEM64 HES6 NIP7 ZNF446 MYL6B SELENOI RRP15 ARHGEF16 DRAXIN SCN9A SPEF1 DPH3 PHF19 APOOL RNF144B SERTAD1 BCAP29 KIFC2 FBLN2 CISD1 C1QL1 MYCBP ITGA11 PTMS SAR1B SKIL ZDHHC24 PCK2 TLE4 GJA1 OSBPL10 LRRC3 LOX LMNB2 TRIM22 ACAP3 STEAP1 CDC42BPG SRPX2 NUP37 RUNX2 EPHA2 XPOT NIFK FEM1C RAP1A NRXN3 TMEM45A YRDC HFE PIGQ FGF5 ZBTB7B IFNAR1 DNAJC4 PPA1 ZNF277 OBSCN EVI5
